Source: Rummagene, which extracts columns of genes from supplementary tables. Genes are given as human symbols even where the study used another organism, and not in the table's order.

Genes (9): ADSL, XDH, ADA, ATIC, PNP, APRT, HPRT1, DGUOK, SLC22A12
Column: v1.xml-Table_187_1-Enzyme

Paper: PMC4215161
